Paper: PMC11610589
Source: Rummagene, which extracts columns of genes from supplementary tables. Genes are given as human symbols even where the study used another organism, and not in the table's order.

Column: 2081.nxml-Table_5-Gene
Genes (16): AKAP17A ASMT ASMTL CD99 CRLF2 CSF2RA DHRSX GTPBP6 IL3RA P2RY8 PLCXD1 PPP2R3B SHOX SLC25A6 XG ZBED1
